Paper: PMC11005464
Source: Rummagene, which extracts columns of genes from supplementary tables. Genes are given as human symbols even where the study used another organism, and not in the table's order.

Column: om2c00631_si_001.pdf-0-S2
Genes (6): RPS24 RPS25 RPS19 RPS20 RPS17 RPS5
